Paper: PMC8527674
Source: Rummagene, which extracts columns of genes from supplementary tables. Genes are given as human symbols even where the study used another organism, and not in the table's order.

Column: 13148_2021_1162_MOESM1_ESM.xlsx-S3-Unnamed_4
Caption: of analyses, study samples, methods, and results in this study are shown in Fig. **1**  Additional file 1: Table S1-S9. Table S1. Summary clinical characteristics of samples. Table S2. Quality control (QC) of DNA methylation data. Table S3. Epigenome-wide association results of obesity-associated CpGs (PFDR<0.05) in Asian samples by sample set, ethnicity and meta-analyses. Table S4. Summary of lookups of previously reported association results in our trans-ethnic meta-analysis. Table S5. Summary of lookups of association results from our trans-ethnic meta-analysis in KORA and LOLIPOP. Table S6. Pathway coefficients in cross-lagged panel model (CLPM) with 116 BMI-associated CpGs for BMI and methylation. Table S7. Results of forward Mendelian randomization for methylation as the cause. Table S8. Results of backward Mendelian randomization for BMI as the cause. Table S9. Pathway coefficients in cross-lagged panel model (CLPM) with 116 BMI-associated CpGs for metabolomics biomarkers and methylation risk score
Genes (103): AGO2 RASA3 ZKSCAN5 LRRFIP1 PTCRA MRO TMEM184A RAPGEF1 SRGAP2 SNX1 GTF2H1 ACSBG1 DYNC1H1 AFAP1 PURA PCOLCE2 MIDEAS FOXL1 CHCHD5 CREB3L2 FBXL14 BIRC3 ZNF496 TTC38 TNFRSF9 CILP KHDC3L DNM3 GABRG3 DUSP16 RSRC1 SCGB1D4 PABPC4 CRYGB ARL17A GRIN3A ANKMY1 GOLGA4 TNS4 OBSCN ACAP1 DOP1A CRYBG3 ABCB8 MAD1L1 ETAA1 TSKU RPS6KA2 FOXB2 CCND2 DDC MPO RGS12 ENO1 CACNG6 GLCCI1 TNIK PPP2R5A LOXL2 ZC3H3 ERVH48-1 KATNA1 COL11A2 RGS8 SLC1A2 ARHGEF7 SKI NCR3LG1 PCMTD1 CAMKK1 CEP112 DLG2 ARMH1 SBNO2 NDUFV2 PDXK CCL27 LCLAT1 ZNF502 SCN10A MAP3K10 RIPOR2 TMEM198 GABRP SYN3 MKX IDH2 DNAJC10 SPTBN4 GALNT14 ACSM2B THADA CACNA1S CDH8 ANP32A CALD1 RNLS DSE PRKCA BAIAP2L1 PEMT KLHDC4 KATNIP

Column: 13148_2021_1162_MOESM1_ESM.xlsx-S5-Unnamed_3
Genes (90): DNM3 TMEM198 FBXL14 DDC CHCHD5 SLC1A2 CCND2 TSKU MRO PRKCA RIPOR2 PCOLCE2 MPO RASA3 LCLAT1 GABRG3 BAIAP2L1 NCR3LG1 THADA DSE GALNT14 TNIK PEMT LRRFIP1 ARMH1 TNS4 CEP112 SNX1 ABCB8 GOLGA4 ANKMY1 RGS12 ARL17A KATNIP IDH2 CDH8 SRGAP2 ZKSCAN5 NDUFV2 ZNF502 TMEM184A CAMKK1 ANP32A TTC38 PDXK RGS8 ZNF496 SKI TNFRSF9 AGO2 CREB3L2 RPS6KA2 ACSBG1 GLCCI1 ENO1 CALD1 CCL27 PURA LOXL2 AFAP1 PTCRA SPTBN4 GRIN3A PABPC4 GABRP ARHGEF7 ACAP1 CACNG6 GTF2H1 MIDEAS DLG2 MAD1L1 ZC3H3 DOP1A SYN3 RAPGEF1 OBSCN DUSP16 RNLS PPP2R5A BIRC3 ERVH48-1 PCMTD1 RSRC1 SBNO2 ETAA1 CRYGB FOXB2 SCGB1D4 KLHDC4

Column: 13148_2021_1162_MOESM1_ESM.xlsx-Sheet2-Unnamed_3; 13148_2021_Article_1162.nxml--Nearest_gene
Genes (5): TNIK THADA BIRC3 ETAA1 RSRC1
